Paper: PMC4495601
Source: Rummagene, which extracts columns of genes from supplementary tables. Genes are given as human symbols even where the study used another organism, and not in the table's order.

Column: srep11104.pdf-3-Official_Gene_Symbol
Genes (32): AKT1, BDKRB2, CAMK2A, CLSTN1, CSNK2A1, CSNK2A3, DLG4, GRK2, GRK5, GRK6, HOMER2, HOMER3, MAP3K5, MAPK1, MAPK3, MAPK6, MAPK8, MARK4, NEK9, PKN1, PRKACA, PRKCB, PRKCD, PRKCE, PRKCZ, RPS6KA1, RPS6KA3, RPS6KA5, RPS6KB1, SGK1, STK11, STK24
